Paper: PMC8674292
Gene lists read by software from the paper's tables and supplementary files (Rummagene). Names were converted to human gene symbols, whatever the organism studied; row order is not kept.

Column: 41467_2021_27157_MOESM8_ESM.xlsx-SFig5-Unnamed_0
Genes (65): TNRC6A, MCF2L, ARMCX6, C14orf132, ARL15, WDR27, GPR176, DHFR, MRPS28, ABCB8, FHOD3, SPIDR, DPH1, GTF2I, MADD, SENP6, CALML4, FERRY3, LIMCH1, CASP8AP2, TET1, EVC, ZNF615, ZMYM6, ZNF438, KDM6A, GXYLT1, CMSS1, MEMO1, CHRM2, GGCT, BECN1, APLP2, AXIN1, BLTP1, ZFP82, LYRM1, TAF2, POMT2, BACH2, NBPF20, GNAQ, ENAH, LARP7, ZNF559-ZNF177, FAAP20, STRN3, MYH15, PDXDC1, DENND4A, ZNF680, NUP58, PDE7A, MMS22L, DLGAP4, ENOX1, LRRC42, HTT, HDX, CHEK1, PLK3, ERGIC3, TENT2, DISP1, ZNF618

Column: 41467_2021_27157_MOESM6_ESM.xlsx-psiExon-HTT-C2_U1GA-gene_symbol
Caption: a specific RNA interface created by the noncanonical GAgu 5′ ss in complex with U11**3**  Supplementary Data 3
Genes (519): WNK2, VSIG10, BTBD10, ZNF514, MGMT, EXOC2, PPM1B, PCNX3, VPS13D, PMS1, HAND2, DET1, CCDC91, TRIM37, MNAT1, ST6GALNAC3, CEP83, PTPDC1, RCBTB1, PPIP5K2, DENND5A, WSB1, METTL15, ENOX2, ZNF493, ECSIT, KLHL12, POLQ, BSDC1, PHF12, TAF2, TJP2, GTF2H5, EFHC1, TIAM1, DZIP1, FAM171B, STXBP1, ACACA, DDX31, CYTH3, AP1AR, TARBP1, KLHL20, KIDINS220, SGMS1, MARCHF8, MLH1, PCNX2, CENPI, STOX2, VAV2, TBCA, NSUN4, C1D, MECR, EHMT1, BECN1, DNAJC13, PEAK1, NUBPL, ATP7A, CCDC18, SOS2, PRDM2, PIAS1, ENC1, BRWD3, WASHC4, SYT1, PHTF2, FBXO31, LARP7, CNTN1, PRMT9, ANAPC1, LRRC28, GLUL, CMTR1, MANEA, TEKT2, SIPA1, INPP5A, USP37, AVL9, SGCE, SLC25A40, DYNC2I1, MSANTD4, AKT3, PIK3R1, TTL, C10orf88, PAXBP1, MMS22L, ZNF280D, SUPT20H, ITPK1, GOLGA4, HYCC1, UBR2, EMSY, ZFR, PRKDC, ATP11B, LRRC1, ORC4, TBC1D19, FAM193A, TRAF3, ICE1, APPL2, DNAJC25-GNG10, ATP6V0A1, ARMC9, TDRD3, CEP112, CDK13, ZMYM6, TEAD4, LHFPL2, ZNF407, ELP1, GATAD2A, VPS54, TRMT10B, ANKRD26, TTC38, GNG10, CD276, CNTLN, TSPAN5, PDGFRL, TRIO, DOCK1, NAA25, ADPRS, POLA1, SMC5, SPOPL, PIGN, NEDD4, SELENOO, ANKHD1, ZCCHC8, FOCAD, POFUT2, ABHD12, PIK3CB, NCKAP5L, PIKFYVE, PXK, SIK3, STRADB, STAT1, INO80, SPIDR, SMC6, CLN5, PRPF31, SECISBP2L, EIF2B3, DTNB, ZFYVE9, RCOR3, CYP2R1, SDHAF4, CMIP, FHOD3, SETD5, DLG5, SF3B3, HSD17B12, ZMYND8, PLA2G4A, FRAS1, ZBTB41, ZYG11A, EP300, SANBR, ATF2, TNRC6A, PDE7A, RICTOR, ANKRA2, TASP1, RFC3, EML4, TMEM209, GPR75-ASB3, PRPF39, SIPA1L2, TMTC3, TOR1AIP2, CHD1L, GGA2, ECE1, SH3KBP1, BOD1L1, SCARB1, STK17B, PM20D2, XRN2, EDEM1, SMCHD1, MVB12B, XXYLT1, ADAM22, BIN3, ADGRA3, TRAF6, UBR5, ZNF75D, TSPAN12, SERINC5, ZBTB18, AP2A2, L3MBTL2, TMEM131, NPIPB5, AGK, HTT, URGCP, DIAPH3, GEN1, CNNM2, CDK14, CLPB, CASD1, BTAF1, MTCL1, RPRD1B, BICD1, ZNF133, PRKG1, FAIM, RPA1, SMAD9, CASP7, GALNT7, PIK3R3, TSEN2, HMGXB4, MAN1A2, TBC1D9B, LMBR1, ACAP2, TRIP10, TRAPPC10, DAAM1, MAP3K10, BRD1, HIPK1, RPRD2, TMX3, KAT6B, AKAP8L, KDSR, AFG2A, SKA2, FOXN3, FYCO1, MANBA, CREBL2, PDXDC1, EYA3, XRN1, AGO2, RNF13, ARHGEF3, UBE3D, TENT2, TBXAS1, IFT80, MOSPD2, ARB2A, ARL5B, CSTPP1, TPMT, PITPNB, MKRN1, SERPINE2, WDR27, NR2C2, DCAF17, SKIC3, CIP2A, ABL1, PLEKHA1, DYRK1A, VWA8, SHQ1, SLC35G2, LPCAT4, C1orf21, DGCR8, EPS15, NCOR2, DPH1, SNX13, FCHO2, GREM2, GPAT4, PPP3CA, TTC7B, RERE, SNX7, UVRAG, FBH1, IGBP1, ERBIN, HNRNPH3, ANKLE2, AGPAT4, PDSS1, NALF2, LNPK, VASH1, SIPA1L1, BICRA, MAN1A1, MED13L, CCDC93, STK26, PLGRKT, TEX30, TTC39C, GPHN, CHMP7, STAM, CDC27, TCF12, TNKS, ANKHD1-EIF4EBP3, GLCE, NF1, CEP162, AQR, CSTF1, ZNF777, PRKCI, ST6GALNAC6, CACNA2D1, USP42, ST3GAL6, STK11IP, ATF6, ASPH, CLCN3, LARS2, DMXL1, GXYLT1, ADCY3, UBAC2, SCN9A, ZNF138, MALT1, DDX51, UBAP2L, PDE10A, CLASP1, DENND1A, ERCC6L2, ZNG1B, ELP4, ADAMTS19, SLC35A5, DDX50, DHX57, SLC45A3, NLK, CDKAL1, NCOA7, FMNL3, MTBP, ACSF3, RTEL1, ZFX, SMAD2, ZBTB47, ENOX1, PDS5B, IQCK, KYAT1, TASOR2, CCDC88A, CPSF4, NSUN6, TET1, SNX25, ASH1L, NUP58, GAREM1, ALG6, NUP93, CDK5RAP1, ZNF680, PPP6R3, CUX2, SENP6, ANKRD13C, GNAQ, RARS2, TXNDC16, CDK5RAP2, BCKDHB, IGSF3, COQ6, TMEM117, BDH2, N4BP1, DENND4A, RAB11FIP3, ZNF232, ERRFI1, NLN, URGCP-MRPS24, ERC1, MEMO1, C8orf88, RDX, PBX3, ZNF638, INF2, CEP89, NEO1, RAB23, IVD, FNBP1, THAP4, MMS19, DRC9, AGPS, EEA1, TMEM181, DCAF6, DOP1B, SP4, ERLIN2, MBOAT2, PCM1, SHTN1, CRYBG3, SBNO2, SEC22A, SCAPER, IQGAP3, COP1, ASB3, SLC25A12, SMARCC1, COMMD10, PCDH10, PARD3, SLC23A2, ETNK1, ADAM17, ADGRL1, ITCH, C18orf54, OSBPL8, MAP3K3, PCBD2, MLLT10, SNX4, SCLT1, DHFR, TMEM170B, FLCN, SUDS3, FERRY3, KIAA0586, SNX19, CHM, SCFD2, XPO4, SCO1, AIDA, HACE1, FMNL2, MSRA, CAND2, FHOD1, AMBRA1, PIBF1, LTN1, GFPT1, NEK1, TAF1B, BBS7, PCNX1, VIRMA, TIA1, SENP7, TMEM260, ABHD13, ASAP1, TANC1, MYCBP2, PELI1, CEP72, WNK1, WDR37, CNDP2, FAM3A, MAPDA, SNX24, KIF21A, GCFC2, ZNF787, ARHGAP5, NCOR1, IFT57, OXCT1, AFDN, HIF1A, KLHL13, CLASP2, CAPS2

Column: 41467_2021_27157_MOESM5_ESM.xlsx-HTT-C2-SHSY5Y-gene_symbol
Caption: Splicing analysis demonstrated that, in addition to the HTT stop-codon psiExon49a inclusion, 165 and **2**  Supplementary Data 2
Genes (167): SLC25A44, RAB3IP, MTHFS, ZNF519, CCDC150, STRN3, C14orf132, ZKSCAN7, KDM6A, PDE5A, KCNIP4, NCALD, RABGGTB, TIAM1, CALML4, P4HA2, TRIM65, TMEM150C, ANKRD12, LIMCH1, PDE4B, PLK3, EXTL3, PDE4D, ERGIC3, NCOA4, CMSS1, ZNF438, POMT2, GPR162, ZNF559-ZNF177, FERRY3, PTPRA, MCF2L, MAPK10, GOLGA6L10, AKT2, KCTD16, VPS29, IQCB1, GPR176, CTNS, TNRC6A, CEP72, PSMA1, ZMIZ2, PNISR, AXIN1, CRTC1, ENOX1, PRPF39, ZNF347, WDR27, GNAQ, MYO9A, HPCAL1, TIMM23B, PTPRN, DHFR, ENAH, MADD, NUP58, SLC10A7, CERS4, ABR, PDXDC1, MAOA, NBEA, PPP6R3, ARMC9, OSBPL5, ZNF618, GTF2I, ERN1, URI1, FRMD5, MRPS28, TRNAU1AP, ABCB8, ARMCX6, GNG4, OSGEPL1, KRIT1, TMEM116, NOX4, MMS22L, ZMYM6, GXYLT1, LARP1B, KHSRP, GGCT, TENT2, DISP1, BECN1, ARL15, KCTD1, ZNF615, MTA3, BLTP1, PDE7A, DENND4A, LRRC42, TRIM2, FOXM1, SLC39A11, FBXW11, SPIDR, RPL39L, CCDC125, ZNF266, MEMO1, TET1, LYRM1, ADAMTS19, ZNF680, FHOD3, SLC25A10, MYH15, DPH1, LEPR, TNPO2, IL15, SENP6, FAM222B, PARP6, NBPF20, ZFP82, YIPF3, SYN2, SINHCAF, HDX, PTCHD4, CHRM2, GUCY1A1, WDFY3, WDR90, CHEK1, AP1G2, HTT, FAAP20, CASP8AP2, DLGAP4, RCC1, SERPINH1, AHDC1, ATG5, ST7L, GARNL3, EVC, BACH2, ST20-MTHFS, UBE2V2, DLG5, RPH3AL, LARP7, ZNF211, IQSEC2, MEF2C, ZNF433, KCNT2, WLS, RAB30, APLP2, SOX5, TAF2, MYCBP2, SYNPO2

Column: 41467_2021_27157_MOESM5_ESM.xlsx-SMN-C3_SMA_type_I_fibroblast-gene_symbol
Caption: Splicing analysis demonstrated that, in addition to the HTT stop-codon psiExon49a inclusion, 165 and **2**  Supplementary Data 2
Genes (159): NAT9, MT2A, GGCT, PSG5, ALG13, AHNAK, PDXDC1, IGF2BP3, THBS1, ENAH, ASAP1, TSEN15, TENT2, BCL2L12, COL1A1, TNFRSF10A, HNRNPA3, LRRC42, LDHA, TUBG2, MAPK9, PFN1, FHOD3, EXOC6B, APEX1, RPL9, NGF, UBC, LARP7, TUBG1, APLP2, TLK1, NSUN4, LDHC, AKR7A2, GON4L, CALR, PSG4, PSMB5, NCOR2, GTF2IRD2B, RPS8, TPM3, GOLGA8B, RPS6, MAGED1, ACVRL1, BTN3A1, SIRPA, SEC22A, ZMYM4, UBB, DPH1, CDK11A, RPS3A, EEF1A1, FBN2, SPARC, ST13, TBCEL, ZNF618, SENP6, GCFC2, BGN, USP42, PAN2, MYCBP2, RERE, STRN3, IFITM1, EP400, NOLC1, FGFR2, RMDN1, TIAM1, RPL7A, SUMO1, TRMT9B, TUBA1B, ZNF780A, GSDMB, IFITM2, VIM, PDE7A, BACE1, SUMO2, ASCC3, RPS15, ACTB, YWHAZ, YY1AP1, S100A6, P4HB, MYL12B, RAPGEF1, EEF1G, FTL, ERC1, UBE2V1, PSAP, YBX1, RBM7, TBC1D5, FN1, MT1X, SERBP1, GAPDH, TUBA1C, SEPTIN7, PALM2AKAP2, PSG9, VPS29, ANXA5, MOB4, NOP9, RPS27A, CEP164, KDM6A, MPPE1, MFN2, EIF3A, RPL3, EEF2, FERRY3, TAF2, CALM2, COPS7B, RPL12, MEMO1, FOXM1, SRRM1, GBA1, KIF3A, POMT2, CTBP1, SNAP23, SLC25A17, PPHLN1, STXBP6, LOX, PEDS1-UBE2V1, RPL13A, COL1A2, FAM162A, SNRPG, MYL12A, RUNX2, CALU, FBXO31, TUBA1A, TARBP1, INIP, YWHAE, CDK11B, FTH1, HAUS3, TGFBI, PPP6R3, PMS1
